Paper: PMC7898231
Source: Rummagene, which extracts columns of genes from supplementary tables. Genes are given as human symbols even where the study used another organism, and not in the table's order.

Column: jir-14-413.nxml--Gene_ID
Caption: and mRNAs, whose PCC value was more than 0.99 are shown in Figure 1. **Table 4**  Top Twenty Rank Pairs Interactions in the LncRNA–mRNA NetworkIER5NLRP3ARID5BBORCS5RAPGEF2JUNBKCNA3CCRL2TNFDUSP2CBY1NFKBIZMTCONS_00034514MTCONS_00013625SGK1MTCONS_00014018NCK1PFN2MTCONS_00047512
Genes (20): TRPV2 PLAUR NLRP3 DUSP2 THUMPD3 TNF LYN NFKBIZ NFKBIA PLEC IL1A CAST CARM1 OLR1 MYL6 IL1B PFKFB3 HNRNPF CCRL2 JUNB

Column: jir-14-413.nxml--Gene2
Genes (15): ARID5B NLRP3 SGK1 NCK1 CCRL2 JUNB DUSP2 CBY1 TNF IER5 KCNA3 RAPGEF2 BORCS5 PFN2 NFKBIZ
